Paper: PMC8958350
Gene lists read by software from the paper's tables and supplementary files (Rummagene). Names were converted to human gene symbols, whatever the organism studied; row order is not kept.

Column: CTM2-12-e764-s014.docx-0-Name
Caption: Supporting information  Click here for additional data file
Genes (37): PDK4 IDH1 LDHA GGT1 PGLS IDH2 ALDOA SDHA PDHA1 CANT1 ENO1 MDH1 G6PD GLS SLC2A1 LSS CS FH TALDO1 CDH1 MMP2 PGD CYP11A1 HK2 PGAM2 KLK15 FASN DHCR24 VIM SUCLG1 GAPDH GSR CDH2 CTNNB1 NUDT9 PKM ACACA
